Paper: PMC11834116
Gene lists read by software from the paper's tables and supplementary files (Rummagene). Names were converted to human gene symbols, whatever the organism studied; row order is not kept.

Column: mmc2.xlsx-Table_S1-Table_S1_List_of_marker_genes_for_seven_main_cell_types_related_to_Figure_1
Genes (675): CD83 HLA-DMA GCSAML LDB2 SERPINA1 CD63 COXFA4L2 CKS1B APOE CSF2RB CTSD TNF MYBL1 LYN TMC5 FLNB IL7R SLC11A1 ERG CD22 HMGB2 CEBPD ANXA2 PSCA DLC1 JUN FXYD6 FOS OSM HERPUD1 MS4A1 PIGR BLVRB PCDH17 APP CXCR4 PTGR1 MXD1 CREM SRGN KRT18 SPP1 XCL2 THAP2 OGFRL1 FGR GUCY1A1 IL1R2 HCAR2 PDLIM1 FGL2 MCEMP1 VCAM1 REL CD79B GBP1 BCL2A1 IL2RB GLUL HPGD INSR ENG MKI67 TJP1 CYBB TGM2 TET2 ALDH1A1 ARHGAP29 IFIT2 GZMA HSPA1B POU2F2 TM4SF1 RHOJ CSF3R PLS3 C1S IGFBP7 TNFAIP3 MT1G RASEF TNFRSF1B LAD1 BANK1 AHNAK TPSAB1 KLF5 CYP1B1 CA2 GJA1 PGC CRIP2 BCL11A ID2 AEBP1 VPREB3 IL13 BRI3 MME TPM2 LYZ PLPP1 LPP KRT8 RAB13 CFLAR TPSB2 ITGAX STMN1 HLA-DQA1 GSN CD8B NINJ1 GPRC5A PLVAP ID1 LPCAT2 AGR2 ADGRL4 CLIC3 SAMHD1 CAMK2N1 CSF1 KCTD12 RAB27B KLRB1 LEPR RAB11FIP1 DPYSL3 CD14 PECAM1 DEPP1 SELENOM FCER1G C1QTNF1 MAP1B ACSL1 CD7 CAPG CALD1 AGT PDK4 POU2AF1 AQP1 CPA3 RHEX UACA LILRB2 PPIC PLXDC2 AKAP12 HCK TNS1 HLA-DMB HPGDS RNF130 FERMT2 JCHAIN RNASE1 CCL5 ZFYVE16 C3 FSTL1 ABHD5 SFRP4 PCLAF ARID5B TNFSF10 FCRL1 KRT19 TIGIT DST SFN CMC1 STEAP4 S100A12 CLU ARHGAP24 RERGL ACTA2 CDC42EP5 COL6A2 SOD3 SLC40A1 ACKR1 GAS6 DDR2 CD24 VWF HLA-DRB1 VEGFA RAB31 STX11 PALLD NIBAN3 SPARCL1 GNG11 IL13RA1 SEMA4A TFF3 RGS5 PRF1 TNFAIP6 PAX5 AREG FXYD3 LIFR GLRX S100A8 BTG2 AQP9 POSTN ARL4C SPTBN1 FTH1 PYGL ELF3 FNDC3B PTPRE TNFSF13B LTBP1 IGFBP5 PLEK RGS16 KLF6 IGSF6 A2M SERPINB1 LMO7 RBM47 NIBAN1 PRSS23 ABCA1 GK EHD2 COTL1 IGFBP3 CXCL14 CXCL12 CD9 CXCR2 PLIN2 TNFSF9 CD8A ANXA3 SPARC IFI30 HSPA6 COL1A2 KANK2 LGALS4 CAVIN1 CD69 HLA-DRB5 RAB32 EFHD2 CCL4L2 HTRA1 VMP1 H4C3 FPR1 IRF8 HYAL2 S100A14 PPIF MMRN1 RGS1 MAOB TSHZ2 HLA-DQB1 SEC61B CCL3 PPP1R14A IL32 ANKRD28 ETS2 SELENOP LIMCH1 IFI27 PRCP ZNF331 NFIA CTSS PLPP3 ADGRF5 ELL2 TIMP1 PAK1 CALCRL PBX1 OLR1 LMNA DUSP2 TENT5A TCEAL9 FABP4 CLDN18 CPVL NHERF2 RRBP1 GATA2 MT1E TSPAN8 CXCL2 PLAU SOX9 C5AR1 GASK1B S100A16 KRT7 CMTM2 BMP2K CCND1 NCAM1 NFKBID ANXA1 ADM ADAMTS1 TIMP3 SWAP70 TUBA1C FTL CREG1 GPX3 EPB41L2 GZMB S100A11 COX7A1 SERPINB5 SPON2 LY9 PLSCR1 CD84 IGFBP4 GZMH HLA-DPB1 TPM1 EMP2 IL1R1 SPI1 EMP1 PHGR1 LST1 ZFHX3 TCF4 RGS13 CD55 SEPTIN11 LRRC32 S100P CLEC4A NFKBIA VNN2 RSAD2 HMGCS1 SLPI PCNA CLDN5 BGN SEMA6A TXN CIITA CST3 COBLL1 NUPR1 SYNPO LRRC25 HDC ACTN1 SPRY2 JAML WFDC1 PILRA DCN KLF2 S100A6 COL6A1 NR2F1 TUBB6 MGP FOSB TLR2 PSAP MS4A2 COL18A1 CITED2 MMP7 LRP1 MFGE8 FOXQ1 TREM1 CCDC80 PTGS2 AFF3 YBX3 EMCN MACROH2A1 COXFA4L3 EFNA1 FKBP2 IL1RN MT2A ITM2A STAT1 HCAR3 IL6ST MEIS2 CCN2 EGR1 VIM DUSP6 TFF1 HES1 NQO1 GPX2 FILIP1L SQSTM1 MARCKS CCL19 TNFRSF13C BTK LTC4S CLEC7A EOMES RAB25 EPAS1 APOD QPCT CRIM1 SAT1 EGR3 BASP1 FCN1 ATP1B1 SH2D1B RGS2 MCAM KLRF1 ALOX5 LPAR6 CAV1 GBP5 RRAD NKG7 MMP2 FABP5 TRIB1 LTB XCL1 RAMP2 BIRC3 NR4A3 IFIT3 SFRP2 NUSAP1 ANXA5 MSRB3 CTSE ATP6V1B2 NRP1 CREB5 CLEC4E NCF2 NCKAP1 MUC1 DUSP1 BACE2 TYMP PTPRB SYNE2 GPR183 RAMP3 PTMS PI3 APOBEC3A SSR4 HS3ST1 CCL4 MZB1 SPINT2 CXCL8 S100A10 TUBB TYROBP DAPP1 FCGR3B S100A9 ZFP36 IL1B LGALS3 MYLK PHLDA2 FCGR3A NR2F2 CSRP2 CCDC88A IER3 CYP3A5 SAMSN1 PLAC8 AIF1 CSTB LIF HOPX CD40 HSPG2 SELE KIT CCL3L1 CD160 FCGRT CFH MAL2 ADIRF MAF LILRB3 TOP2A MEF2C FGFBP2 FN1 DPYSL2 TLR4 PMAIP1 SLC18A2 G0S2 SMIM14 C1QB APOC1 GSTP1 NPC2 CD59 CD34 RHOBTB3 HLA-DPA1 KLRD1 COL3A1 FLT1 CXCL1 ADCYAP1 OGN ACTB CEBPB CCN1 ARL5B C7 TFF2 TIMP2 CD79A PLAC9 RAI14 IGLL5 TCIM GADD45B MNDA HSPA1A FPR2 SPRY1 COL12A1 NAMPT SLC43A2 FCER2 EPCAM MFAP4 KLRC1 P2RY14 COL4A1 GRN GZMK EREG ID3 CAVIN2 IFNG LGALS1 CYSTM1 IL1A REG1A FRZB COL1A1 MTUS1 APLP2 IFITM3 ITGAV CCR1 TXK PLAUR C11orf96 CDKN1A SOD2 C1R LCN2 TPX2 BMPR2 IFI6 SGK1 THBS1 CPE FCGR2A CDA NFIB SPIB MMRN2 CNN3 NR4A1 PPFIBP1 KLRC2 GNLY ITGAM THBD CTSZ PROK2 CCL2 MITF TFPI IL33 CPM NR4A2 COL15A1 FFAR2 VWA5A CLDN4 FBN1 SLC44A1 CCDC3 CSTA CD74 RALGPS2 SERPING1 MYL9 NOTCH3 TAGLN ASPN P2RY13 DSTN TNFAIP2 IL33R CENPF ITGB1 ADGRE2 S100A13 TSC22D1 HLA-DRA ARHGAP18 CD93 SMC2 ADAM28 RGS18 PHACTR1 LHFPL6 SMIM22 NNMT NPDC1 SIRPA MYH11 IRAK3 MGST2 CTSW S100A4 STC1 ASAH1 PFKFB3 LAMC1 HLA-DQA2 RND3 SOX4 MMP9 PDLIM3 DKK3 MX1 PRDX1 WWTR1 PODXL PTTG1 COL4A2 AHR

Column: mmc6.xlsx-Table_S5-Unnamed_5
Genes (516): PTCH1 DERL3 FOS RPS18 TIMP3 SAT1 SERPINE1 SMAP2 COL5A1 ZFP36 FPR2 HSPA1B RPL31 LUM HCAR3 AP2S1 PSME1 RBPJ WNT5A TUBA1A TXNIP SLC40A1 SNX6 CTSS LMNB1 EEF1A1 LCP2 CTSK SPP1 S100A10 SOCS3 HLA-DRA RPL34 CTSG RPS10 MAP2K3 NFE2L2 GNPTAB CTSB SERPINA1 LRRK2 RPS2 PPIF CLDN15 CD79A C3 RPL36 PSAP GREM1 TNFRSF9 COL11A1 SQSTM1 RPL24 CXCL8 COL4A1 PPT1 RPL30 RPS15 CLN5 GBP2 IL7R TNFRSF1B LIPA LRP1 PMAIP1 ATP1B3 DAB2 GPX4 VIM ETS2 RPL22L1 TYMP FOSB C5AR1 KDR RPL27A RPS14 RPL36A HCST DUSP2 CTNNB1 C1R RPL23A CYTH4 TNFRSF1A LIMK2 RPLP2 CTLA4 PTGER4 CTSD ITGAX C1QA ACTN1 LTB CALM3 NCAM1 AP1S2 RGCC CD68 RAB10 TLR1 YBX3 CCL3L1 NCOA4 HSPD1 MRC2 FTL SOD2 CSF3R PDE4D ACSL1 RPL7 FN1 NBL1 IGFBP3 RUNX3 COL8A1 CXCR2 C1QC RPL18A TXN XBP1 CD247 COL15A1 HSPA1A MT2A CCR7 STAT1 PDGFRA COX7C COL5A2 CD86 CREM RPL38 GNB1 SELL NTRK2 GYPC COL4A2 OLR1 CLEC2B HLA-DQA2 CFH ADCYAP1 HPGD RPL11 RPS29 RPS13 CD63 RELB HLA-DMA RPS24 SLC25A6 EGR1 PPP1R15A USP15 SSR4 FOLR2 CLEC4M OSM EGR3 FAU ALOX5 PDE4B RPLP0 EZR BCL3 RPL9 DUSP4 FCGR3A ID4 RPL12 NCF2 RPL6 BIRC3 GLUL HLA-DRB5 ITGAV SC5D HSP90AB1 PLAUR SERPINB9 PLAU THBS2 RHOH MGST2 B2M IDO1 IQGAP2 HERPUD1 ABCA1 RPS7 RPL37 GZMB TAPBP RPS17 TUBA4A PABPC4 HSPB1 IL1RN PARK7 REL GADD45A CLDN1 ISG15 CCL23 COL14A1 S100A9 NFKBIA NR4A1 DYNLL1 RPS25 FPR1 CD22 LITAF PLCG2 PTGS2 RACK1 IL6R AP1S3 HSP90AA1 LTBP1 NFKBIZ RPS19 VEGFA NR4A3 RPL3 CD14 NFKB1 MRC1 PYCARD WASHC3 GPX3 HLA-B MT1M CSF2RB SLC18A2 HSPA6 SDC2 RPL28 TNC ENTPD1 KLF2 ITGA1 LPAR6 TGFBR2 ICAM1 CCL5 HIF1A PRF1 RPS3A ITGA5 IL1R2 CLK1 RPS20 ATP5MC2 RPL15 RPS9 PLAT PDK4 NFKB2 NRP1 RPL4 STAT3 TPP1 CD37 RPL35 DCN CCL14 JUN COX6B1 RNF7 COLEC11 PREX1 LYN CD7 LMO2 CSF1R CCL2 NR4A2 ETS1 FBN1 HSPH1 ANXA2 MYLK IL1RAP RPL14 TYROBP DUSP1 BANK1 JUND EHD1 CASP4 C1QB CITED2 CFD BATF LMNA CD9 TFPI SRGAP3 IL2RB ITGB1 CLDN5 CD44 GADD45B TNFSF10 C1S SEC61B RPL10A TNFAIP3 RPL19 DUSP6 GSN RPL22 UBA52 NAMPT RPL37A MMP14 TAOK1 CXCL2 TNFRSF4 RPS27 CIRSR COL6A1 MSR1 FCGR2B TLR2 ALOX5AP RANBP2 VAMP8 FYB1 TLN1 LAMC1 RPS6 CEBPB DDIT3 A2M RPS28 RUNX1 ARID1B RAC1 LAMA4 CD74 RRAGC DNAJB1 THBS1 GK AHNAK VCAN RPL39 PTPRC LGMN RPS23 COL12A1 RPL29 RPL10 THBD GNAQ SLC7A8 HSPA8 ACP5 FCGR3B RPL13A CD3D FCER2 BTG1 LILRB3 SLC25A5 FTH1 F13A1 FABP5 BCAS2 SAMHD1 CXCL16 AQP9 HLA-DPA1 PTGDS MYO1F MCL1 COX6C RPS12 CLEC7A MX2 ID1 MYH9 GSTP1 HES1 RPSA CXCL1 RPL32 CD4 KLRB1 RPS4X F8 COL3A1 ARPC5 CXCR4 GBP4 COL1A1 RPS5 UBB ABCG1 COX4I1 HLA-DPB1 RPL18 CCL4 ID2 HLA-DQA1 RPL41 RPLP1 COL10A1 IFI30 GSTO1 RPS3 ASAP1 RPL35A HBEGF CCL4L2 PLIN2 TLR4 CPA3 TAP1 IRF4 PDGFRB RPS21 CYFIP1 RAC2 S100A8 UQCRQ COL18A1 CD46 COL7A1 LAMB1 COL6A2 ATP5PF ULK2 AREG MARCKSL1 RPL27 INHBA TANK VMP1 EMP1 RPS4Y1 CD36 IRF1 COL1A2 LY96 RPS8 IL33 PBX1 CCL3 NPC2 RPL21 FCGR2A RPS16 MAF TSPAN7 CD55 BCL2A1 KLRC2 SOCS1 PDGFD HCAR2 CFLAR APOC1 NUCLEOLIN JUNB CXCL12 UBC TNF TRIM25 MRPL18 GBP5 COL6A3 GBP1 HLA-DQB1 HLA-E RPS11 MS4A1 CCR1 IL18 RPL23 FOSL2 HLA-DRB1 GNG11 TUBA1C CTSZ CTSL C7 GRK2 RPL13 IL6ST RPL26 IL1B TOMM7 APOE FCER1G HSP90B1 CTSC LIFR COLEC12 MMP2 RPL5 RPL7A TNFRSF13C SERPING1 RPS27A MEF2C CLEC4E ATP6V1F PIGR MYO5A RPL8 RPS15A

Column: mmc7.xlsx-Table_S6-Table_S6_The_top_five_ligand-receptor_pairs_in_cell-cell_interaction_networks_of_five_cancer_types_related_to_Figure_4
Genes (78): PDCD1 SIRPA NECTIN3 TGFB2 CXCR2 CX3CR1 CD34 PVR CCL18 GPR35 FGF9 LGALS9 CCR8 HGF CD24 TIGIT CXCL12 DPP4 CCL8 TNFSF9 CXCL17 FGFR4 FGFR1 DLL4 VGF ICOS CRLF2 CD80 CXCL1 NAMPT CD86 CXCL2 EGFR GRN DLL1 GPRC5B CXCL11 PDCD1LG2 CXCL5 CCL17 NECTIN2 LILRB2 CTLA4 CCL7 TNFSF13 NOTCH1 KITLG CSF1 IL13RA2 CD8A CD1D CCR1 ACKR1 ICOSLG NTRK1 PECAM1 FGF2 CCR4 CXCL3 CX3CL1 TGFBR3 NOTCH4 CD70 MET TNFSF11 KIT SELP CEACAM5 CXCL8 ACKR3 JAG2 CXCR1 TNFRSF13B CCL14 TNFRSF11A EREG CD177 TGFB1

Column: mmc9.xlsx-Table_S8-Table_S8_Cell-specific_TFs_of_PT_and_M_identified_by_pySCENIC_analysis_related_to_Figure_5
Genes (459): BCL6 CDX2 PRDM16 MAX CHD2 ATF1 KDM5A TCF7L2 IRF2 HESX1 FOXO1 CLOCK OVOL2 SOX4 JUND ZNF335 RFX3 GLIS2 NR1H3 NANOG RUNX2 ZNF91 RUNX3 SOX21 TBR1 NR2F2 MXI1 ZBTB7A GATA4 POU2F2 CREB5 TEAD2 SF1 ZNF76 FOXF1 BARX2 SMAD4 ZNF23 HOXD3 PAX5 MAF ELF2 IRF5 STAT5A NR5A1 SOX18 ZNF254 PBX2 IKZF2 RXRA MAFF BACH1 FOXP1 UQCRB MYBL1 ZNF132 FOXB1 TFAP2C LEF1 SOX12 NFKB2 KDM5B EN2 FOXA1 ZNF200 SRF SMAD5 E2F8 PAX8 BCL3 HOXA4 FOXM1 ZFP14 FOXP2 ETV7 CUX2 REST EP300 HNF4G AR SOX15 HDAC2 GABPA SNAPC5 ZNF696 GABPB1 TP63 ZNF366 REL RAD21 ZNF354B CBFB IRF1 VEZF1 IRX5 ZNF84 RXRG TF BRF2 CHD1 NR2F6 EHF MYBL2 KLF2 FOXP4 FOXN3 KLF3 KLF8 ERG SLC18A1 TCF7L1 ATF2 ETV2 ELK1 STAT5B HOXA9 EZH2 MEF2A USF2 SP9 ETV6 FOSL2 HMGA1 BCL11A SALL1 RELA ETV3 AVEN PHF8 EOMES E2F7 GMEB1 BDP1 CEBPZ MYB ELK4 ZNF101 NELFE PLAG1 RFXAP GTF2F1 NFIX TFEB ZNF467 KLF16 SOX11 BACH2 HOXB7 NKX2-5 PDX1 CREM IRF4 HOXC10 ISL2 TBX2 TBX1 FOXD4L1 SOX7 SPIC PML HIC1 ZNF415 CEBPG PRDM1 STAT2 ZBTB33 HOXB5 SNAI3 HOXD9 TEF XBP1 IRF9 HOXB13 MXD1 ZNF20 ZNF695 CREB3L4 GATA3 IRF7 ZNF785 MEOX2 HMGN3 SUPT20H SIX1 KLF5 RCOR1 DBP TCF4 TCF12 HCFC1 CTCF THRB NFKB1 ZNF276 ELK3 SMAD1 MAFB TBX3 DLX6 ZNF571 GSX2 SMAD3 FOXA3 LTF FOXP3 RXRB KLF10 ZNF597 POLE3 GATA1 IRF6 HNF1A HOXA6 ELF4 FLI1 TRAF4 NFE2 HIVEP3 ZNF471 YY1 ELF3 HOXB8 HOXB6 ZNF143 IRX2 SP5 ETS2 FOXJ2 NFIC TFEC GSC RARA TCF21 FOXQ1 KLF4 THRA MNX1 MEIS2 KLF6 SP1 MEF2C HOXA3 EGR3 IRF8 E2F4 LHX9 RARG CDX1 SP2 GRHL1 PRDM4 NKX3-2 ZNF281 THAP1 MITF RBBP5 LYL1 BHLHE22 TCF7 RELB FOXD4L5 STAT6 MLX BHLHE40 ATF4 SPIB TP73 TFDP1 TAF1 GATA6 TGIF2 ETV4 FOSL1 ZSCAN16 PPARD MAFG HOXC11 TWIST1 DMRT3 NFYC IKZF1 E2F6 TFAP2A CEBPB FOXD1 POU2F1 SOX2 BATF3 NR1D1 NR1H4 HOXA10 JUN GRHL2 HOXD1 VAX2 MEF2D IRF3 ESRRA ETS1 GLI1 ISL1 TFAP4 POU2F3 ZNF224 ZNF257 HOXA5 MAFK CEBPA BCLAF1 E2F5 SREBF2 SP4 TBL1XR1 RFX2 TBX21 BHLHE41 PPARGC1A E2F2 VDR BHLHA15 NR2E3 IRX3 ERF CEBPE CERS5 ZEB1 ARID3A GTF3C2 MSX2 ZNF416 POLE4 JUNB HOXD10 EZR CTCFL XRCC4 FOXN2 ARX BATF RFX5 EMX2 SIN3A FOXL1 JDP2 ZNF607 KLF11 ZBED1 CUX1 SPDEF DDIT3 FOS HIVEP1 EGR2 ZNF155 ETV5 MEIS1 ZMIZ1 FOSB ZNF71 PAX6 HOXA13 HOXC8 BRF1 UBTF MNT TEAD1 SREBF1 NFE2L2 ZBTB17 NFYA SOX17 HSF1 HOXA2 ELF1 NR2C1 CENPB STAT1 SIRT6 FOXA2 NR6A1 FOXD3 ZNF202 NR3C1 SMARCA4 NR1D2 TP53 NFATC4 HNF1B NFIL3 EGR1 MEOX1 SATB1 HES6 STAT4 ZNF362 GATA2 FOXO3 HNF4A KLF13 CREB3L2 TAL1 CREB3 FOXF2 ZBTB7B THAP11 ZNF12 USF1 MGA HIVEP2 MYC AHR RORC CRX TBX15 E2F1 E2F3 ZNF768 CREB3L1 ETV1 ZNF831 FOXC1 RARB ATF6 MAZ RUNX1 FOXC2 ATF3 GLIS3 NFATC2 TGIF1 SPI1 CEBPD TEAD3 SOX5 STAT3 SOX6 GTF2B SMARCC2 RORB HOXA7 BRCA1 PPARG NR2C2 ZNF226 NR5A2 MECOM TEAD4 ZNF782 SP6 ZNF75A CCN5 NFATC1 HOXC5 MLXIPL EGR4 POU2AF1 TBX19 HOXC6 RORA

Column: mmc10.xlsx-Sheet1-Table_S9_The_node_information_in_cell-specific_TGPRN_across_five_cancer_types_related_to_Figure_5
Genes (22): CLOCK HDAC2 CREM KDM5B FOXO3 RUNX2 ATF1 KLF10 ZNF143 GLIS3 FOXP1 TCF7L1 KLF6 SOX7 GABPB1 THRB TF NR5A2 ETV7 IRF7 SOX5 NFIL3

Column: mmc10.xlsx-Sheet1-Unnamed_1
Genes (235): RPL39 COL1A1 TRIM25 ABCA1 RPL30 CLK1 RPS28 RPL35 PYCARD BCL2A1 RPL9 TNFAIP3 COL12A1 C7 NFKB1 RPS9 GZMB RPL7 CTNNB1 JUND RPS12 HSPA1B CXCR4 CCR7 RPL23A SOCS1 RPS18 RUNX3 UBA52 ITGAX LAMA4 RPL19 RPS3A RPS15 IL7R COL1A2 COL3A1 THBD RPS14 INHBA PREX1 LIFR IRF4 COL5A2 RPL27A CD44 TUBA4A HLA-DRA RPL38 RPL4 RPL3 RPS10 SLC18A2 HLA-DQA2 CTSZ RPL14 CXCL2 PPIF PTGS2 HERPUD1 RPS29 RELB NCAM1 IL2RB SEC61B DUSP1 RPL37 KLRC2 PTPRC MARCKSL1 ICAM1 HES1 FOSB TFPI CCL3 ISG15 EEF1A1 RPS15A FCGR3B RPL6 LRP1 RPLP2 SQSTM1 RPL10A EGR1 HLA-DQB1 ZFP36 DCN HLA-DQA1 RPL34 FOS RBPJ NPC2 RPL29 EZR DNAJB1 CD37 CTLA4 RPL26 BCL3 RPS5 RPL10 HSP90AA1 CD86 FAU RPS23 NR4A2 STAT3 RPL41 CREM IRF1 PLAU VEGFA NFE2L2 CALM3 RPS21 RPL5 THBS1 HSP90B1 SOCS3 RPS16 C1QC RPL22L1 RPS27A HSPA1A BIRC3 HPGD RPL35A CD247 RUNX1 HLA-E RPSA OLR1 UQCRQ ATP1B3 PBX1 CCL2 RPS13 GADD45B NR4A3 HSPA8 FCGR2A HSPD1 COL14A1 LUM RPL8 LY96 RPL23 ITGA5 KLF2 F13A1 RPS19 EMP1 LMNA ITGB1 CCL5 NFKBIA ID2 DUSP2 RPL12 IL1RAP SLC7A8 PDGFD RPL21 RPL31 SELL PMAIP1 MX2 RPL22 FN1 TUBA1C COL18A1 RAC2 RPL36A GNB1 TNFSF10 TAP1 IL1B HIF1A RPS3 COL15A1 NFKB2 TXNIP CD55 MAP2K3 JUNB RPL13 ARID1B RPL7A SOD2 RNF7 ADCYAP1 RPS27 RPS7 S100A8 REL RPL28 CD74 BATF RPS8 HLA-B RPL18 RPS2 RPS25 RPL32 HLA-DMA RPL36 CCL4 RPL13A RPLP0 GBP1 RPL27 HSP90AB1 HBEGF NRP1 RPS4X JUN CD4 LGMN RPL18A HLA-DRB1 RPS6 S100A9 RPL24 COL11A1 DUSP6 RPL37A HSPH1 CFLAR AHNAK RPS11 CTSC CTSD CEBPB DUSP4
